Source: Rummagene, which extracts columns of genes from supplementary tables. Genes are given as human symbols even where the study used another organism, and not in the table's order.

Genes (7): C4A, C6, C2, C7, C5, C3, C9
Column: antibiotics-11-01561.nxml--Hemolytic_Activity
Caption: not show hemolysis; at these chimeric concentrations, fungistatic and fungicidal effects, respectively, were observed (**Table 3**)  Hemolysis percentage for control peptides and peptide chimerasPeptideRLLRBFII (32–35)PalLfcinB (20–25)C1C2C3C4C5C6C7C8C9

Paper: PMC9686985
